Paper: PMC8790927
Gene lists read by software from the paper's tables and supplementary files (Rummagene). Names were converted to human gene symbols, whatever the organism studied; row order is not kept.

Column: 12957_2021_Article_2482.nxml--Genes
Caption: Furthermore, using Cox regression analysis, we identified **1**  Cox regression analysis of target 14 mRNAs with significant impact on MM patient prognosisHNRNPUUCK2AHRHIF1ASNRPA1THBS1MED7TCF7L2PLD1KDSRVCANSCDPLA2G7ETS2
Genes (14): AHR, ETS2, HIF1A, HNRNPU, KDSR, MED7, PLA2G7, PLD1, SCD, SNRPA1, TCF7L2, THBS1, UCK2, VCAN
